Source: Rummagene, which extracts columns of genes from supplementary tables. Genes are given as human symbols even where the study used another organism, and not in the table's order.

Genes (237): ABCB6, ABHD4, ACADSB, ACE2, ACOXL, AGK, AIG1, AK4, ALPG, ALPL, ALPP, AMBRA1, ANGPT1, ANPEP, AP4M1, APOA1, ARAP1, ARHGAP45, ARMCX2, ARMCX6, ARRDC3, ASNS, ATG9A, ATP6V0A4, ATP6V1B1, BCOR, BEND3, BIN2, BRDT, BSCL2, C11orf98, CBX2, CCR7, CD53, CDX2, CEP41, CHAC1, CHI3L2, CHTF8, CIPC, CLDN12, COG8, COQ8A, CTNS, CXCR5, CYB5D1, DDIT4, DDIT4L, DDX47, DEPTOR, DIABLO, DMKN, DNMT3L, DPH1, EARS2, EDC4, ENC1, ENO2, EPB41L1, ERVW-1, ESPL1, FABP3, FAM149B1, FAM151A, FARP2, FBXL20, FILIP1, FNTB, FOXH1, FUCA1, GALNT10, GCC1, GET4, GINS3, GLRX, GRHL3, GSPT2, GTSF1, HASPIN, HAUS7, HAVCR1, HES4, HLA-A, HROB, HSPB8, HTD2, IER5L, IFI30, IGHMBP2, IKZF5, IMPDH1, INTS9, IPO13, KANK1, KBTBD4, KBTBD6, KLHL12, KLHL21, LMAN2L, LRIG3, LRRN1, MAGEB2, MARCHF8, MARS2, MATR3, MEMO1, METRN, MISP, MLXIP, MON1A, MRGPRX1, MSRB2, MT1E, MTERF1, MX1, MYEF2, MYO5A, MYORG, NDRG2, NEFH, NEK9, NID1, NOP2, NRIP3, NT5DC3, OBSL1, OLFML1, OLFML3, ORC5, OSBPL6, OVCA2, OXSM, PASK, PDF, PER2, PHOSPHO1, PIGA, PIM2, PIP5K1B, POMT1, PPARGC1B, PPFIBP2, PPP1R3B, PPT2, PRAP1, PRKAB1, PTCD2, PTP4A1, RAB24, RAD51, RAD54L, RBM34, RETREG3, RGCC, RGS2, RHOBTB1, RIPK4, RNASEH2A, RNF123, SACK1G, SAMHD1, SESN1, SGK1, SH3BGRL, SH3TC1, SHPK, SKIC2, SLC12A3, SLC26A6, SLC28A3, SLC34A2, SLC35E4, SLC39A8, SLC4A11, SLC6A19, SLC8B1, SMG8, SMOX, SMYD5, SNX11, SORBS1, SPIN4, SRCAP, SRXN1, ST3GAL1, ST6GAL1, STAG3, STEAP3, STXBP6, SUSD2, SYCP3, SYNGR3, TBCCD1, TBCE, TGM2, TICRR, TIMP1, TMC7, TMEM131L, TMEM201, TMEM209, TMEM62, TMEM79, TMPRSS2, TOR1B, TP63, TPGS1, TRAF3, TRAIP, TRIM32, TRIM60, TRPM6, TTN, TUBB4A, TUT1, UAP1L1, UCP2, USP19, WDCP, WDR24, ZBTB9, ZC3H11A, ZGPAT, ZNF134, ZNF200, ZNF211, ZNF296, ZNF317, ZNF358, ZNF410, ZNF473, ZNF586, ZNF723, ZNF750, ZNF76, ZNF816, ZYG11A
Column: 41592_2024_2493_MOESM8_ESM.xls-Naive_Primed_TLCvsTE_DEG-gene

Genes (1466): A4GALT, AASDHPPT, AASS, ABCB8, ABCC1, ABCC5, ABCC6, ABR, ABTB2, ACAN, ACE, ACER2, ACOT11, ACOT8, ACOX1, ACTC1, ACVRL1, ADAM12, ADAM19, ADAM28, ADAM8, ADAMTS19, ADAMTS20, ADCK2, ADCY5, ADGRA3, ADH5, ADM2, ADRA2B, ADSL, ADSS2, ADTRP, AFAP1, AFF1, AFP, AGGF1, AGL, AHCYL1, AIG1, AK4, AKAP1, AKAP12, ALDH18A1, ALDH2, ALDH3B1, ALDH5A1, ALDOC, ALK, ALKBH7, ALOXE3, ALPG, ALPP, AMIGO2, AMZ2, ANGPT4, ANGPTL4, ANKRD24, ANKRD55, ANPEP, ANTXR1, ANTXR2, ANXA1, ANXA2, ANXA3, ANXA4, ANXA7, ANXA8L1, AP1S2, AP1S3, APEX1, APLP2, APOBR, APOC1, APOL6, AQP2, AQP3, ARF1, ARFGEF1, ARFGEF2, ARGFX, ARHGAP28, ARHGAP31, ARHGAP8, ARHGDIB, ARHGEF10, ARL17A, ARMCX6, ARPC1B, ASAP3, ASB13, ASB2, ASCL2, ASF1A, ASIC1, ASPSCR1, ASRGL1, ATAD3B, ATF1, ATF3, ATF6, ATG3, ATG5, ATOSA, ATP10D, ATP1B2, ATP2B1, ATP2B3, ATP2B4, ATP5F1A, ATP5MC3, ATP5PF, ATP5PO, ATP6AP1, ATP6V0A4, ATP6V0E2, ATP6V1G1, ATP7B, AURKAIP1, AURKB, B2M, B3GALT1, B3GNT7, B4GALT1, BACE2, BAG2, BAK1, BANF1, BARD1, BATF2, BCAT1, BCCIP, BCL2, BEST1, BEX1, BEX3, BEX4, BID, BIN1, BIRC6, BLOC1S5, BLTP3B, BLVRA, BPNT2, BRD3OS, BRDT, BRMS1, BTG1, BYSL, C10orf95, C11orf98, C12orf75, C14orf132, C1QBP, C1QTNF1, C1QTNF6, C1orf198, C1orf210, C6orf132, C9orf78, CA14, CA3, CAB39L, CACYBP, CADM1, CALCB, CALM1, CALM2, CALR, CAND1, CAPN14, CARD16, CARD6, CASP8, CAT, CAV1, CAV2, CAVIN3, CBFA2T2, CBLC, CBS, CCBE1, CCDC152, CCDC160, CCDC167, CCDC28B, CCDC51, CCDC74A, CCDC74B, CCN1, CCNB1, CCND1, CCND2, CCND3, CCNDBP1, CCNG1, CCNJL, CCNY, CCR1, CCT3, CD24, CD274, CD276, CD320, CD40, CD53, CD59, CD63, CD74, CD9, CD99, CDC123, CDC42EP3, CDC42EP4, CDC42EP5, CDCA3, CDH5, CDH6, CDHR1, CDK4, CDX1, CDX2, CEACAM1, CEACAM6, CENPA, CENPN, CERK, CFAP251, CFLAR, CGA, CGB1, CGB2, CGB3, CGB5, CGB7, CGB8, CHCHD4, CHI3L2, CHP1, CHRM5, CHST12, CIAO2A, CIAO2B, CIART, CIB1, CIMAP1B, CISD1, CISD2, CKAP4, CLDN19, CLEC7A, CLIP1, CLIP4, CLMP, CLN3, CLNS1A, CLPP, CLPX, CLU, CLUH, CMKLR2, CMTM3, CNKSR2, CNMD, COA4, COA6, COBLL1, COG2, COL27A1, COL4A1, COL4A2, COL4A5, COL4A6, COPE, COPS3, CORO1C, COTL1, COX4I1, COX7B2, COXFA4, CPEB4, CPM, CPXM1, CRABP1, CRABP2, CRB3, CREM, CRIP1, CRIP2, CRISPLD1, CRMP1, CRTC3, CRYBG3, CS, CSF1R, CSF2RB, CSH1, CSH2, CSNK1E, CSRNP1, CSRP2, CST1, CTNNBL1, CTNND1, CTPS2, CTSA, CTSB, CTSC, CTSL, CTSO, CUL4B, CXADR, CXCL6, CXXC5, CYP11A1, CYP19A1, CYP21A2, CYP27A1, CYP2S1, CYRIA, CYS1, CYYR1, DACT2, DAG1, DAP, DAPP1, DCLK1, DCPH1, DCTD, DCTN5, DCTPP1, DDAH2, DDB1, DDHD1, DDX21, DDX25, DDX39A, DDX60, DDX60L, DECR2, DEDD2, DEGS1, DEPDC7, DEPP1, DHX9, DIO2, DLAT, DLC1, DLG3, DLK1, DLX6, DMD, DMKN, DNAJB9, DNAJC15, DNAJC3, DNMT3A, DNMT3B, DNMT3L, DOCK5, DPEP2, DPEP2NB, DPPA3, DPYSL4, DRAM1, DTX3, DTX3L, DUSP14, DUSP16, DUSP3, DUSP8, EBI3, EBNA1BP2, EBP, EDEM1, EED, EEF1D, EFEMP2, EFNA5, EFNB1, EFR3B, EGLN3, EHD1, EHD3, EI24, EIF1B, EIF2D, EIF3D, EIF3H, EIF3K, EIF5, ELAVL1, ELF3, ELOVL2, ELOVL4, EMB, EMG1, EML1, EMP2, ENO1, ENO2, EPCAM, EPHB3, EPN3, EPPK1, EPS8L1, ERBIN, ERH, ERLIN1, ERN1, ERP27, ERVFRD-1, ERVMER34-1, ERVV-1, ERVV-2, ERVW-1, ETHE1, ETV4, EVI5L, EXOSC8, EXTL2, EZR, F10, F2, F2RL1, FABP3, FABP5, FADS2, FADS3, FAIM, FAM111A, FAM114A1, FAM131A, FAM13A, FAM151A, FAM43A, FAM78A, FARSB, FASTKD4, FAT2, FBL, FBLIM1, FBP1, FBXL5, FBXO2, FBXO22, FCHSD2, FDX1, FEZ2, FGD3, FGFR4, FGFRL1, FHDC1, FHL1, FHOD3, FILIP1, FKBP10, FKBP7, FLT1, FLT4, FN1, FNDC3A, FOS, FOXJ3, FOXR1, FREM2, FSTL1, FSTL3, FTH1, FTL, FTSJ3, FURIN, FXN, FXYD4, FXYD6, FXYD7, G6PC3, GAA, GABARAPL1, GABRE, GADD45G, GAL3ST1, GAL3ST3, GALNT2, GALNT6, GAS6, GAS7, GASK1B, GBP1, GBP2, GBP3, GCFC2, GCK, GCM1, GCNT1, GCSH, GDAP1L1, GDE1, GFOD1, GFPT2, GH2, GHITM, GINS1, GINS2, GINS3, GJA1, GKAP1, GLDN, GLIPR1, GLIPR2, GLO1, GNB4, GNG10, GNG11, GNG2, GNG4, GNL3, GNPDA1, GOSR1, GPATCH4, GPC4, GPCPD1, GPD2, GPR108, GPR143, GPR146, GPR150, GPR160, GPR171, GPR68, GPRC5A, GPX2, GPX8, GRAMD2A, GRAMD2B, GRSF1, GSTA1, GSTM2, GSTP1, GTF2A2, GTF2H2C, GTF3A, GTSF1, GXYLT1, GYG2, H2AZ1, H3-3B, HACD4, HAND1, HAPLN3, HAVCR1, HCCS, HDHD5, HDIP1, HELZ2, HES2, HEY1, HGSNAT, HID1, HIF1A, HLA-A, HLA-C, HLA-DMA, HLA-F, HLA-G, HMG20B, HMGB2, HMGCS2, HMGN2, HMGN3, HMOX2, HNF4A, HNMT, HNRNPF, HOPX, HPCAL1, HPGD, HPN, HS3ST3B1, HSD11B2, HSP90AA1, HSPA13, HSPA5, HSPA9, HSPB1, HSPB2, HSPB8, HTRA1, HTRA4, HUWE1, HVCN1, HYCC1, HYOU1, ICMT, IDH3A, IDH3B, IDO1, IDS, IER2, IFI16, IFI27L2, IFI35, IFIH1, IFIT1, IFIT2, IFIT3, IFIT5, IFITM2, IGF2, IGFBP3, IGFBP4, IGFBP6, IGSF3, IGSF5, IL1R1, IL1RAP, IL2RB, IL6R, IL6ST, IMMT, IMP3, IMP4, IMPDH2, IMPG1, INHA, INPP4B, INPP5D, INTS7, IQGAP2, IQGAP3, IRF2, IRF8, ISM2, ITCH, ITGA5, ITGAM, ITGB1, ITM2A, ITM2B, ITPKA, IVNS1ABP, JAKMIP2, JAM3, JPT1, KATNB1, KCNA7, KCNK4, KCNK5, KCNN4, KDELR3, KEL, KHDC1L, KHDRBS2, KHDRBS3, KHK, KIAA0040, KIAA1217, KIF12, KIF1A, KIF9, KIFBP, KLF4, KLHL18, KLHL23, KLHL30, KLHL5, KLHL8, KMO, KNOP1, KPNB1, KRAS, KRT23, KRT7, KSR1, KTI12, KYAT3, KYNU, LAIR2, LAMA1, LAMA4, LAMC1, LAMTOR2, LAMTOR5, LARGE2, LARP1, LARP4B, LARP6, LCK, LCP1, LDB2, LDHA, LDLRAD3, LGALS1, LGALS13, LGALS16, LGALS3BP, LGR4, LHB, LIMA1, LIMD2, LIMS2, LIPA, LLGL2, LMAN1, LMNB2, LMO7, LNX1, LOXL1, LPCAT2, LPIN1, LPIN2, LRATD1, LRP2, LRP4, LRRC32, LRRC41, LRRC58, LRRC75A, LRRC75B, LRRC8B, LSM14A, LURAP1L, LY6D, LY6E, LY6K, LYN, LYPD3, LYPD5, M1AP, MAD2L1, MAFF, MAFK, MAGEA8, MAGED1, MAGED2, MAGEH1, MAGI3, MALSU1, MAMDC2, MAML3, MAN1A2, MAOA, MAP1LC3A, MAP2K3, MAP4K5, MAPK12, MARCHF8, MARVELD1, MAST4, MAZ, MCFD2, MCRIP2, MCTS1, MDH2, ME2, MEA1, MED12L, MED13L, MED15, MED20, MELK, MERTK, METTL8, MFAP5, MFSD12, MGAT1, MGAT5B, MICOS13, MIF, MIS18A, MISP3, MKNK1, MLLT11, MMP15, MMP2, MOB3B, MOCOS, MOCS2, MPV17L2, MRC2, MREG, MST1, MT1E, MTARC1, MTMR2, MTOR, MTSS2, MUC15, MX1, MYBL2, MYCT1, MYL10, MYLK3, MYO18B, MYO1E, MYO5B, MYO7A, MYO7B, NAA11, NAA38, NAP1L3, NBAS, NBDY, NBPF20, NCF1, NCF4, NCOA1, NCOA3, NCOA4, NCOA7, NCS1, NDFIP1, NDFIP2, NDUFA10, NDUFA2, NDUFA8, NDUFAB1, NDUFB10, NDUFB7, NDUFB9, NDUFS6, NDUFV1, NDUFV2, NECTIN3, NECTIN4, NEK6, NET1, NEURL1, NF2, NFKB2, NFKBIA, NHERF1, NHS, NIBAN2, NIFK, NKD2, NLGN4Y, NLRP2, NLRP7, NLRP9, NMB, NME4, NNAT, NNT, NOLC1, NOP16, NOP56, NOTUM, NPEPPS, NPY, NR1H3, NR4A1, NRBF2, NRBP1, NRIP1, NRIP3, NRP2, NRSN2, NSG1, NTS, NUCB1, NUCB2, NUDCD2, NUDT10, NUDT11, NUP133, NUP37, NUSAP1, OAS1, OAS2, OAS3, OASL, OAZ2, OBSL1, OCIAD2, ODAM, OIP5, OLA1, OLFM1, OLFM2, OPHN1, OPTC, OR2AT4, OSBPL11, OSGEP, OTUB2, OTUD6B, OXA1L, OXT, P3H4, PA2G4, PABIR3, PABPC1, PADI1, PAEP, PAFAH1B3, PAG1, PAK1IP1, PAK6, PALM2AKAP2, PAM, PARP10, PARP12, PARP14, PARP8, PARP9, PCBD1, PCDH18, PCDH7, PCMT1, PCYT1B, PDCD1LG2, PDE10A, PDE6H, PDE9A, PDGFA, PDGFB, PDHA1, PDIA3, PDIA5, PDK2, PDLIM1, PDLIM2, PECAM1, PEG10, PEG3, PERP, PEX19, PFKP, PFN2, PGAP4, PGBD1, PGM2, PHB2, PHC1, PHKA1, PHKB, PHLDB3, PHYH, PHYHIP, PHYHIPL, PIK3CB, PINK1, PIP4K2A, PIPOX, PITPNC1, PKIB, PKP2, PLA2G4F, PLA2G7, PLCH1, PLD6, PLEKHA7, PLEKHB2, PLEKHG4B, PLK1, PLK2, PLLP, PLOD1, PLOD2, PLPP5, PLXNB2, PLXND1, PNPT1, PNRC2, PODXL, POFUT1, POGLUT3, POLD1, POLG2, POLI, POLR2E, POLR2I, POLR3K, POP7, POPDC3, POU5F1, PPA1, PPARGC1B, PPIB, PPM1F, PPP1R14A, PPP1R3C, PPP2R2B, PPP2R3A, PPP2R5A, PPT1, PRAMEF19, PRAP1, PRDM16, PRDM5, PRDX1, PRDX3, PRELID3B, PREX2, PRICKLE1, PRKAG2, PRKCB, PRKCZ, PRMT1, PROM1, PROM2, PRPS1, PRR13, PRRC2B, PRRT1B, PRSS23, PRUNE2, PRXL2A, PSG1, PSG11, PSG2, PSG3, PSG4, PSG5, PSG6, PSG8, PSG9, PSMA3, PSMA5, PSMA7, PSMB5, PSMB8, PSMB9, PSMC4, PSMD12, PSMD7, PSME4, PSMG3, PSORS1C2, PTGER3, PTGES3, PTGIS, PTGR1, PTH1R, PTK2B, PTPN13, PTPRE, PTPRF, PTPRU, PTPRZ1, PTTG1, PWP1, PXDC1, PYCR2, PYGB, PYGL, PYURF, QSOX1, RAB13, RAB15, RAB25, RAB34, RAB5B, RAB7A, RAB9A, RABGAP1L, RACGAP1, RAD51, RAI14, RAMP2, RAP1B, RAP1GAP, RARRES2, RASA1, RASGRF2, RASGRP2, RASSF6, RBBP4, RBFOX3, RBM17, RBM24, RBM3, RBM43, RBM47, RBMS2, RCC1, RCN2, RCN3, RDX, REEP1, REEP5, RESF1, RGCC, RGS10, RHBDL3, RHEB, RHOC, RHPN2, RICTOR, RIPOR2, RND3, RNF11, RNF157, RNF175, ROBO1, ROPN1B, ROR1, RPA2, RPAIN, RPF2, RPIA, RPUSD3, RRAD, RRAS, RSL24D1, RSPRY1, RTKN, RTP3, RXYLT1, S100A13, S100A14, S100A16, S1PR2, SACK1G, SALL2, SALL4, SAMD9, SAMHD1, SAR1B, SCG3, SCO1, SCUBE1, SDC1, SDC3, SDHB, SEC24D, SEH1L, SEL1L3, SELENBP1, SELENOS, SEMA3A, SEMA7A, SEPHS1, SEPHS2, SEPTIN11, SEPTIN3, SERP1, SERPINB6, SERPINB7, SERPINB9, SERPING1, SFRP2, SFXN3, SGCB, SGCE, SGK1, SGPL1, SH2D2A, SH3BGRL, SH3PXD2B, SH3TC2, SHANK2, SHB, SHFL, SHISA5, SHPK, SHROOM4, SIAE, SIAH1, SIL1, SIMC1, SIN3B, SKA3, SKP2, SLBP, SLC12A3, SLC13A3, SLC13A4, SLC15A3, SLC16A3, SLC16A4, SLC18B1, SLC19A1, SLC19A3, SLC22A11, SLC22A17, SLC25A12, SLC25A13, SLC25A15, SLC25A16, SLC25A3, SLC25A39, SLC25A5, SLC27A1, SLC28A2, SLC28A3, SLC29A1, SLC2A10, SLC2A11, SLC2A12, SLC34A2, SLC35F6, SLC37A3, SLC37A4, SLC38A3, SLC38A4, SLC39A1, SLC39A8, SLC41A2, SLC43A2, SLC44A2, SLC47A1, SLC49A4, SLC5A5, SLC5A6, SLC66A3, SLC6A2, SLC7A4, SLC7A7, SLC7A9, SLK, SMAD5, SMARCA1, SMARCA2, SMC1A, SMC3, SMIM24, SMIM3, SMPDL3A, SNCA, SNCB, SNRNP25, SNRPB, SNRPB2, SNRPC, SNRPD1, SNRPD3, SNRPE, SNX22, SNX24, SNX8, SOAT1, SORD, SORT1, SOX11, SOX4, SP100, SPARC, SPATA13, SPATA20, SPCS3, SPIC, SPIN2B, SPIN3, SPIRE2, SPON2, SPPL2A, SPSB4, SPTLC2, SPTSSA, SRPRA, SRPRB, SRSF10, SSBP1, ST3GAL1, ST3GAL2, ST6GALNAC1, STAT6, STC1, STEAP2, STK26, STK40, STMN1, STON2, STX5, STXBP6, SUCLG1, SUCLG2, SUMO1, SUMO3, SUN3, SURF4, SUSD2, SYNGR1, SYT11, SYT16, SYT17, SYT6, SYT8, TACC1, TACR3, TAF13, TAF9B, TAMM41, TANC2, TAP1, TAP2, TARS2, TBC1D20, TBCA, TBCD, TBCE, TBL1XR1, TBL2, TBX20, TBX3, TCAF2, TCEA3, TCEAL1, TCEAL2, TCEAL4, TCEAL5, TCEAL7, TCEAL9, TCIRG1, TCP1, TDP1, TEAD4, TEC, TENM3, TENT5A, TERF1, TET2, TFCP2L1, TFPI, TGFB2, TGOLN2, THEM4, THOC2, THY1, TIFA, TIMCC, TIMM13, TIMM17A, TIMM23, TIMM8A, TIMP1, TIMP2, TIPRL, TLCD4, TLE5, TM2D2, TMBIM1, TMEM109, TMEM123, TMEM132B, TMEM243, TMEM40, TMEM45A, TMEM47, TMEM59L, TMEM70, TMEM98, TMSB15A, TNFAIP2, TNFRSF1B, TNFSF10, TNKS2, TNNI2, TNNT1, TOE1, TOMM22, TOMM6, TOPBP1, TP53I11, TP53I3, TPM1, TPM3, TPST2, TRAM2, TREML2, TRIM2, TRIM28, TRIM34, TRIM38, TRIML2, TRIP6, TRO, TROAP, TRPV2, TSC22D3, TSPAN13, TSPAN15, TSPAN2, TSPAN7, TTC27, TTC3, TTLL4, TTYH3, TUBA1A, TUBA4A, TUBB4A, TUBB6, TUBG1, TUBGCP3, TUFM, TUNAR, TWF2, TXN, TXNRD1, TYMP, TYRO3, UACA, UBAP1, UBAP2, UBASH3B, UBE2C, UBE2E2, UBE2I, UBE2L6, UBE2Q2, UBE2QL1, UBQLN1, UBQLN2, UBR3, UBXN10, UCHL1, UCP2, UGCG, UGT3A2, UPP1, UQCRFS1, UQCRH, URB2, UROS, USB1, USP18, USP28, USP39, USP44, VAT1L, VCL, VDAC3, VGLL1, VGLL3, VIM, VMA21, VRTN, VSIR, WARS1, WBP2, WDR12, WDR35, WDR5, WDR55, WFDC2, WIPF1, WLS, WTAP, XAB2, XPR1, XYLT1, YARS1, YIPF4, YPEL2, ZBED6, ZBTB33, ZC3H11A, ZDHHC15, ZFR2, ZFYVE21, ZG16B, ZMAT4, ZMIZ1, ZNF22, ZNF286A, ZNF292, ZNF423, ZNF451, ZNF462, ZNF492, ZNF563, ZNF593, ZNF660, ZNF711, ZNF845
Column: 41592_2024_2493_MOESM9_ESM.xls-temp_early_late_lineage_mk_tsv-gene

Genes (100): AGT, AKR1D1, ANGPT4, APLNR, BECN2, BTN1A1, C4BPB, C6orf118, CAMKV, CAPN6, CAPN9, CAPSL, CCDC160, CCL15, CCSER1, CEACAM6, CFC1, CFC1B, CGB1, CGB2, CIMIP1, COL3A1, COL4A6, CPN1, CRABP2, CRIPTO, CST1, CST4, CXCL12, DCN, DEFB119, DIRAS2, DLX5, DPYS, DUXA, FABP1, FABP3, FGF1, FOXA2, FOXF1, GABRP, GATA1, GJB1, GLYATL3, GMFG, GPRC5B, GYPA, HAND2, HBG1, HLA-F, HNF1B, IFIH1, ISL1, ITGAM, LGALS2, LIX1, LRP2, LST1, LUM, MAG, MEF2C, MESP1, MMRN1, MORN5, NCF4, NTS, OLAH, OR14C36, OR2M7, OR7E24, PADI1, PDCD1LG2, PDE6H, PDGFB, POSTN, POU5F1, PRAMEF1, PRAMEF2, PRB2, PRSS3, RET, RGS4, ROS1, SAMD3, SCG3, SLC7A4, SOX17, SPI1, SPIC, SPTA1, TAS1R1, TBXT, TEKT1, TMEM54, TMSB15A, TNFRSF19, TNNI2, TRIML1, TSTD1, ZNF705A
Column: 41592_2024_2493_MOESM12_ESM.xls-fig_1d-Gene

Genes (308): ACP3, ACSL3, ACSL4, AEBP2, AHNAK, AIDA, AIG1, ALCAM, ALPG, AMOT, AP1S2, ARCN1, ARHGAP29, ARL5B, ARL6IP5, ARMCX2, ARMCX3, ARMCX6, ATF5, ATP10D, ATP1A1, ATP5F1B, ATXN7L3B, BAG2, BCL9L, BEX2, BEX3, BIN2, BMP4, BRDT, C12orf75, C1GALT1, CAPNS1, CARHSP1, CCDC167, CCDC186, CCDC6, CCND2, CCNQ, CD24, CDC50A, CDV3, CEBPZ, CERS6, CHAC1, CHMP3, CKAP4, CLDN4, CLDN6, CLINT1, CLTB, CNN2, COBLL1, COPB1, COX17, COX5A, CRABP2, CSRP2, CST3, CTSD, CTSV, CUTA, CWC15, CYB5A, DAB2, DBI, DCXR, DDIT4, DDX43, DEK, DIO2, DKC1, DNAJC2, DNMT3L, DPPA5, DUSP23, DUSP5, E2F5, ECI1, EDNRB, EIF2AK2, EMB, EPAS1, ERCC1, FABP3, FABP7, FADS3, FAM107B, FAM110A, FAM111B, FAM89A, FBLN1, FES, FEZ1, FN1, FRG1, FST, FSTL1, FUCA1, GABRP, GALT, GCA, GMNN, GRTP1, GSPT2, GSTO1, GSTZ1, H1-1, H1-2, H1-4, H2AC20, H3C8, H4C3, HAPLN1, HES6, HIF1A, HLA-C, HNRNPUL1, HOOK1, HSP90AA1, HSPA9, ID1, IFI27L2, IFITM2, IGF2, IGFBP3, IGSF3, IL1R1, IQGAP1, IRS1, ITGB1, JADE2, KAZN, KCNK1, KCTD12, KHDC1L, KHDC3L, KIAA0040, KIF2A, KLRG2, KRT16, KRT17, KRT7, KRT8, LAGE3, LEPROT, LIMA1, LIN28B, LIPG, LITAF, LPCAT1, LRRN1, LYPD6, MAL2, MAOA, MDH2, MEX3A, MFGE8, MIER1, MIIP, MLLT11, MTHFD1L, MTHFD2, MTHFD2L, MYEF2, NECTIN3, NEURL1, NID1, NLRP2, NREP, NT5DC2, NUCB1, NUPR1, OCIAD2, ODC1, OLFML3, P2RY6, P4HB, PDCD4, PEA15, PEG10, PET100, PGK1, PHGDH, PLBD1, PLEKHA6, PLK2, PLTP, POLR2G, POMC, PPP3CA, PRDX4, PRKAA2, PRP4K, PSAT1, PTPN11, PTS, PUS1, RAB14, RAB17, RAB34, RAP2B, RARRES2, RDX, REXO2, RFC1, RGCC, RGS16, RHOBTB3, RMND1, RRBP1, RRM1, RSL24D1, RTL8C, S100A10, S100A11, S100A4, S100P, SAT1, SATB1, SC5D, SCAF11, SDC2, SEPHS2, SESN2, SESN3, SH3BGRL, SH3GLB1, SHMT1, SHMT2, SIGMAR1, SLC25A24, SLC25A33, SLC25A4, SLC30A2, SLC38A1, SLC39A10, SLC39A8, SLC7A3, SLC7A5, SMARCA1, SMS, SNRPN, SNU13, SPAG16, SPART, SPATC1L, SPATS2L, SPDL1, SRM, SRP19, SSBP1, STARD4, STC2, STOM, STON1, SUDS3, SUMO3, SUN3, SYCP3, TACC1, TACSTD2, TBCA, TCEAL4, TCEAL8, TCEAL9, TCP1, TDG, TENT5A, TFAP2A, TIGAR, TIMP1, TLN1, TMEM64, TMEM87A, TMSB10, TMSB4X, TNFAIP3, TNFRSF21, TOP1MT, TP53BP2, TPI1, TPM1, TRIM44, TRIM60, TRIML2, TSPAN15, TTN, TUBA1B, UBAP2L, UBL4A, UCHL1, UCP2, UGCG, UQCRH, VAMP8, VEGFA, VPS26A, WDR4, WLS, YARS1, YWHAZ, ZFAND5, ZMAT2, ZNF428, ZNF680, ZNF726, ZNF880
Column: 41592_2024_2493_MOESM14_ESM.xls-fig_3e-Gene

Genes (462): A4GALT, AASS, ABCB8, ABR, ACE, ACOT11, ACOT8, ADAMTS19, ADTRP, AFP, AGGF1, AGL, AHCYL1, AIG1, AKAP1, AKAP12, ALDH2, ALDOC, ANPEP, ANTXR1, ANXA2, ANXA3, AP1S2, APLP2, APOC1, ARF1, ARFGEF1, ARFGEF2, ARGFX, ARMCX6, ARPC1B, ASRGL1, ATAD3B, ATF6, ATG3, ATG5, ATP1B2, ATP2B1, ATP5MC3, B3GALT1, BCAT1, BEX1, BEX3, BID, BIRC6, BLVRA, BRDT, C14orf132, C1orf198, CA14, CA3, CALCB, CASP8, CBFA2T2, CCDC152, CCDC160, CCDC167, CCDC74A, CCDC74B, CCN1, CCND1, CCND2, CCND3, CCNDBP1, CCNJL, CCNY, CD24, CD320, CD40, CD53, CD74, CDH6, CDHR1, CEACAM1, CEACAM6, CENPA, CERK, CFAP251, CFLAR, CHI3L2, CHP1, CHST12, CIAO2B, CIART, CIB1, CLIP1, CLPP, CLPX, CLU, CNKSR2, CNMD, CORO1C, COTL1, COX7B2, CRABP1, CRABP2, CRB3, CRIP1, CRISPLD1, CRMP1, CSRP2, CTPS2, CTSB, CTSL, CXCL6, CYYR1, DAG1, DCLK1, DCPH1, DCTN5, DDHD1, DDX25, DLAT, DLG3, DLK1, DMKN, DNAJC15, DNMT3L, DPYSL4, DTX3, DUSP14, EBP, EFR3B, EGLN3, EIF3D, EIF3K, ELF3, EMB, EML1, ENO2, ERBIN, ETHE1, EXPH5, F2RL1, FADS2, FAM111A, FAM13A, FAM151A, FBP1, FBXO2, FEZ2, FHL1, FILIP1, FKBP10, FLT1, FMR1NB, FOXR1, FSTL1, FTL, FXYD6, FXYD7, GABARAPL1, GAL3ST3, GALNT6, GAS6, GAS7, GCK, GDAP1L1, GDE1, GHITM, GINS3, GKAP1, GNG11, GNG4, GOSR1, GPC4, GPD2, GPR108, GPR143, GPR160, GPX2, GPX8, GSTM2, GTSF1, HAVCR1, HLA-A, HLA-C, HLA-DMA, HLA-F, HMGN3, HNF4A, HNRNPF, HPGD, HSPB1, HSPB2, HUWE1, HYOU1, ICMT, IDO1, IFI16, IFI27L2, IGFBP4, IGFBP6, IGSF3, IL6R, IL6ST, INPP5D, INTS7, ITGAM, ITM2A, JAKMIP2, KHDC1L, KIF1A, KIF9, KLF4, KLHL18, KTI12, LAMA1, LARP6, LCK, LCP1, LDB2, LGALS1, LIMD2, LPIN1, LPIN2, LRP2, LRP4, MAGEH1, MARCHF8, MCRIP2, MCTS1, MERTK, MKNK1, MLLT11, MOB3B, MPV17L2, MVP, MX1, MYBL2, NAP1L3, NBAS, NBDY, NCOA4, NCOA7, NCS1, NDUFA8, NDUFAB1, NDUFB9, NDUFV1, NECTIN4, NF2, NFKB2, NFKBIA, NLGN4Y, NLRP2, NLRP7, NMB, NME4, NNAT, NNT, NPEPPS, NRIP3, NRP2, NSG1, NTS, NUDT10, NUDT11, OBSL1, OCIAD2, OLFM1, OLFM2, OSBPL11, OXA1L, OXT, P3H4, PABIR3, PABPC1, PAM, PCDH18, PCMT1, PCYT1B, PDIA3, PDK2, PFKP, PGAP4, PGM2, PHB2, PHKA1, PHYH, PIMREG, PINK1, PITPNC1, PKP2, PLA2G4F, PLA2G7, PLCH1, PLEKHA7, PLEKHB2, PLK2, PLLP, PLXND1, PNPT1, PODXL, POLD1, PPARGC1B, PPP1R14A, PPP2R2B, PPP2R5A, PRAP1, PRDM5, PRDX1, PRELID3B, PREX2, PROM1, PRR13, PRSS23, PRUNE2, PSMG3, PSORS1C2, PTGIS, PTGR1, PTPN13, PTPRU, PTPRZ1, PYGB, PYGL, RAB13, RAB15, RAB34, RAB7A, RABGAP1L, RAD51, RAMP2, RARRES2, RBFOX3, RBM3, RBM47, RCN3, REEP1, RGCC, RGS10, RHOC, RND3, RNF175, ROR1, RRAD, RTP3, S100A13, S100A14, S100A16, SALL2, SAMHD1, SCG3, SEL1L3, SEMA3A, SEPHS1, SEPTIN11, SEPTIN3, SERPINB6, SERPINB9, SERPING1, SFRP2, SH2D2A, SH3BGRL, SHFL, SHISA5, SHPK, SIAE, SIL1, SLC12A3, SLC1A6, SLC22A17, SLC25A16, SLC25A5, SLC2A11, SLC35F6, SLC37A4, SLC44A2, SLC47A1, SLC5A5, SLC66A3, SLC7A7, SLK, SMARCA1, SMC1A, SMIM3, SMPDL3A, SNCA, SNCB, SNX24, SNX8, SOAT1, SORD, SOX11, SPIC, SPPL2A, SPTLC2, SPTSSA, ST6GALNAC1, STC1, STEAP2, SUCLG1, SUN3, SUSD2, SYNGR1, SYT11, SYT6, TBCA, TBCD, TCEAL2, TCEAL5, TERF1, TET2, TFCP2L1, THY1, TIMP1, TIPRL, TLE5, TMBIM1, TMEM132B, TMEM47, TMEM59L, TMEM70, TMEM98, TMSB15A, TNNT1, TOMM22, TOPBP1, TP53I11, TP53I3, TRIP6, TRO, TSPAN13, TSPAN2, TSPAN7, TTLL1, TTLL4, TUBA1A, TUBA4A, TUBB4A, TWF2, TXNRD1, UACA, UBASH3B, UBE2L6, UBE2Q2, UBQLN1, UBR3, UCHL1, UGCG, UGT3A2, UPP1, USP28, USP44, VAT1L, VIM, VRTN, WARS1, WDR35, WDR5, WDR55, WFDC2, YPEL2, ZDHHC15, ZFR2, ZMIZ1, ZNF22, ZNF423, ZNF563, ZNF660, ZNF711
Column: 41592_2024_2493_MOESM18_ESM.xls-extended_1d_EPI-Gene

Genes (153): ABCC6, ADAMTS19, AKAP12, ARHGAP8, ATAD3B, ATF1, ATG3, AURKAIP1, BCAT1, BEST1, BRMS1, BYSL, C1QBP, C9orf78, CACYBP, CADM1, CALM1, CCNB1, CD24, CD9, CD99, CDCA3, CENPN, COL4A5, COL4A6, COPS3, CRABP2, CST1, CXXC5, CYP27A1, CYP2S1, DCTPP1, DDAH2, DDB1, DDX21, DDX39A, DEGS1, DHX9, DLAT, DMKN, EBNA1BP2, EFEMP2, EGLN3, EIF3H, EIF5, EMG1, EPCAM, EZR, F10, F2, FADS2, FAM114A1, FBL, FTH1, FTSJ3, FXYD6, GNL3, GPATCH4, GSTA1, H2AZ1, HMOX2, HPN, HSP90AA1, HSPA9, IDH3A, IMPDH2, JPT1, KEL, KHDC1L, KHDRBS2, KLF4, KPNB1, LAMA1, LAMC1, LARP4B, LRRC75B, LY6E, LYN, MAD2L1, MAGED1, MAGED2, MAGEH1, MX1, MYBL2, NDUFAB1, NDUFB9, NDUFV1, NOLC1, NOP16, NOP56, OIP5, PA2G4, PABPC1, PAK1IP1, PCBD1, PCDH7, PDE9A, PDHA1, PFKP, PHB2, PLEKHB2, POLR2E, POLR3K, POP7, POU5F1, PPA1, PPP1R14A, PSMC4, PSMD12, PTGES3, PTPN13, RAD51, RBM3, RCC1, RPF2, RSL24D1, S100A14, SDHB, SEH1L, SEPTIN11, SERPING1, SH3BGRL, SLC25A16, SLC25A5, SLC5A6, SLK, SMARCA1, SMIM24, SPATA20, ST3GAL1, STC1, TBCA, TCEA3, TCEAL4, TCP1, TEAD4, TFCP2L1, TIMM17A, TIMM8A, TLE5, TMEM70, TOMM22, TPST2, TRIM2, TTC3, TUFM, TWF2, UACA, UBE2I, UGCG, WARS1, XAB2, YARS1
Column: 41592_2024_2493_MOESM18_ESM.xls-extended_1d_hypoblast-Gene

Genes (942): A4GALT, AASDHPPT, ABCC1, ABCC5, ABTB2, ACAN, ACER2, ACOX1, ACVRL1, ADAM12, ADAM19, ADAM28, ADAM8, ADAMTS20, ADCK2, ADCY5, ADGRA3, ADH5, ADM2, ADRA2B, ADSL, ADSS2, ADTRP, AFAP1, AFF1, AK4, AKAP12, ALDH18A1, ALDH3B1, ALDH5A1, ALK, ALOXE3, ALPG, ALPP, AMIGO2, AMZ2, ANGPT4, ANGPTL4, ANKRD24, ANTXR2, ANXA1, ANXA4, ANXA7, ANXA8L1, AP1S3, APEX1, APOBR, APOL6, AQP2, AQP3, ARHGAP28, ARHGAP31, ARHGAP8, ARHGDIB, ARL17A, ASAP3, ASB13, ASB2, ASCL2, ASF1A, ASIC1, ASPSCR1, ASRGL1, ATAD3B, ATF1, ATF3, ATOSA, ATP10D, ATP2B1, ATP2B3, ATP2B4, ATP5F1A, ATP5MC3, ATP5PF, ATP5PO, ATP6V0A4, ATP6V0E2, ATP6V1G1, ATP7B, AURKAIP1, AURKB, B2M, B3GNT7, BACE2, BAG2, BAK1, BANF1, BATF2, BCCIP, BCL2, BEX4, BIN1, BLOC1S5, BLTP3B, BRD3OS, BTG1, C11orf98, C12orf75, C1QTNF1, C1QTNF6, C1orf198, C1orf210, C6orf132, CAB39L, CALM2, CALR, CAND1, CAPN14, CARD16, CARD6, CAT, CAV1, CAV2, CAVIN3, CBLC, CBS, CCBE1, CCDC28B, CCDC51, CCND1, CCND3, CCNG1, CCR1, CCT3, CD274, CD276, CD53, CD59, CD63, CDC123, CDC42EP3, CDC42EP4, CDC42EP5, CDCA3, CDH5, CDK4, CDX1, CDX2, CGA, CGB1, CGB2, CGB3, CGB5, CGB7, CGB8, CHRM5, CIAO2A, CIAO2B, CIMAP1B, CISD1, CISD2, CKAP4, CLDN19, CLEC7A, CLIP4, CLMP, CLNS1A, CLU, CLUH, CMKLR2, CMTM3, COA4, COA6, COBLL1, COG2, COL27A1, COL4A1, COL4A2, COPE, COTL1, COXFA4, CPEB4, CPM, CREM, CRIP2, CRISPLD1, CRTC3, CRYBG3, CS, CSF1R, CSF2RB, CSH1, CSH2, CSNK1E, CSRNP1, CTNNBL1, CTNND1, CTSC, CTSO, CUL4B, CXADR, CYP11A1, CYP19A1, CYP21A2, CYP2S1, CYRIA, CYS1, DACT2, DAP, DAPP1, DCPH1, DCTD, DDX39A, DDX60, DDX60L, DECR2, DEDD2, DEPDC7, DEPP1, DIO2, DLAT, DLC1, DLX6, DMD, DNAJB9, DNAJC15, DNAJC3, DNMT3A, DNMT3B, DNMT3L, DOCK5, DPEP2, DPEP2NB, DPPA3, DRAM1, DTX3L, DUSP3, DUSP8, EBI3, EBNA1BP2, EBP, EDEM1, EED, EEF1D, EFNA5, EFNB1, EHD1, EHD3, EI24, EIF1B, EIF2D, EIF3D, ELAVL1, ELOVL2, ELOVL4, EMB, EMP2, ENO1, EPHB3, EPN3, EPS8L1, ERH, ERLIN1, ERN1, ERP27, ERVFRD-1, ERVMER34-1, ERVV-1, ERVV-2, ERVW-1, ETV4, EVI5L, EXOSC8, EXTL2, F2RL1, FABP3, FABP5, FADS2, FADS3, FAIM, FAM114A1, FAM131A, FAM43A, FAM78A, FARSB, FAT2, FBL, FBLIM1, FBXL5, FBXO22, FCHSD2, FDX1, FGD3, FGFR4, FGFRL1, FHDC1, FHOD3, FKBP7, FLT4, FN1, FNDC3A, FOXJ3, FREM2, FSTL3, FURIN, FXN, FXYD4, G6PC3, GAA, GABRE, GADD45G, GAL3ST1, GALNT2, GASK1B, GBP1, GBP2, GBP3, GCFC2, GCNT1, GCSH, GFOD1, GH2, GHITM, GINS1, GINS2, GJA1, GLDN, GLIPR1, GLIPR2, GLO1, GNB4, GNG10, GNPDA1, GPATCH4, GPC4, GPR146, GPR150, GPR171, GPR68, GPRC5A, GPX8, GRAMD2A, GRAMD2B, GRSF1, GSTP1, GTF2A2, GTF2H2C, GTF3A, GXYLT1, GYG2, H2AZ1, H3-3B, HACD4, HAND1, HAPLN3, HAVCR1, HDHD5, HDIP1, HELZ2, HES2, HEY1, HGSNAT, HID1, HIF1A, HLA-G, HMG20B, HMGB2, HMGCS2, HNMT, HNRNPF, HOPX, HPCAL1, HS3ST3B1, HSD11B2, HSPA13, HSPA5, HSPB1, HSPB8, HTRA1, HTRA4, HVCN1, HYCC1, IDH3B, IDS, IER2, IFI35, IFIH1, IFIT1, IFIT2, IFIT3, IFIT5, IFITM2, IGF2, IGFBP3, IGSF5, IL1R1, IL1RAP, IL2RB, IMP3, IMPDH2, IMPG1, INHA, INPP4B, IQGAP2, IRF2, IRF8, ISM2, ITCH, ITGA5, ITGB1, ITM2B, ITPKA, IVNS1ABP, JAM3, KATNB1, KCNA7, KCNK4, KCNK5, KCNN4, KDELR3, KHDC1L, KHDRBS3, KHK, KIAA0040, KIAA1217, KIF12, KIFBP, KLHL23, KLHL30, KLHL5, KLHL8, KMO, KNOP1, KRAS, KRT23, KRT7, KSR1, KYAT3, KYNU, LAIR2, LAMA1, LAMA4, LAMTOR2, LAMTOR5, LARGE2, LARP1, LCP1, LDHA, LDLRAD3, LGALS13, LGALS16, LGALS3BP, LGR4, LHB, LIMA1, LIMS2, LIPA, LLGL2, LMAN1, LMNB2, LMO7, LNX1, LOXL1, LPCAT2, LRATD1, LRP2, LRRC32, LRRC41, LRRC58, LRRC75A, LRRC8B, LSM14A, LURAP1L, LY6D, LY6E, LY6K, LYPD3, LYPD5, M1AP, MAD2L1, MAFF, MAFK, MAGEA8, MAGI3, MALSU1, MAMDC2, MAML3, MAN1A2, MAOA, MAP1LC3A, MAP2K3, MAP4K5, MAPK12, MARVELD1, MAST4, MAZ, MCFD2, MDH2, ME2, MEA1, MED12L, MED20, METTL8, MFAP5, MFSD12, MGAT1, MGAT5B, MIF, MIS18A, MISP3, MMP15, MMP2, MOCOS, MOCS2, MRC2, MREG, MST1, MT1E, MTARC1, MTMR2, MTSS2, MUC15, MYBL2, MYCT1, MYL10, MYLK3, MYO18B, MYO1E, MYO7A, MYO7B, NAA11, NAA38, NBDY, NBPF20, NCF1, NCF4, NCOA3, NDFIP2, NDUFA10, NDUFA2, NDUFA8, NDUFAB1, NDUFB10, NDUFB7, NDUFS6, NDUFV1, NDUFV2, NECTIN3, NEK6, NET1, NEURL1, NF2, NHERF1, NHS, NIBAN2, NIFK, NKD2, NLRP7, NLRP9, NOP16, NOP56, NOTUM, NPEPPS, NR1H3, NR4A1, NRBF2, NRIP1, NRP2, NRSN2, NUCB2, NUDCD2, NUP133, NUP37, NUSAP1, OAS1, OAS2, OAS3, OASL, ODAM, OIP5, OLA1, OPHN1, OPTC, OR2AT4, OTUB2, OTUD6B, OXA1L, PADI1, PAEP, PAFAH1B3, PAG1, PAK6, PALM2AKAP2, PARP10, PARP12, PARP14, PARP8, PARP9, PDCD1LG2, PDE10A, PDE6H, PDGFA, PDGFB, PDHA1, PDIA3, PDIA5, PDLIM1, PDLIM2, PECAM1, PEG10, PEG3, PERP, PEX19, PFN2, PGBD1, PHB2, PHC1, PHKB, PHLDB3, PHYHIP, PHYHIPL, PIK3CB, PIP4K2A, PIPOX, PKIB, PLA2G7, PLD6, PLEKHG4B, PLK1, PLOD1, PLOD2, PLPP5, PLXNB2, PNRC2, POFUT1, POGLUT3, POLG2, POLI, POLR2I, POLR3K, POPDC3, POU5F1, PPIB, PPM1F, PPP2R3A, PPT1, PRAMEF19, PRAP1, PRDM16, PRDX1, PRDX3, PRELID3B, PRKAG2, PRKCZ, PRMT1, PROM1, PROM2, PRPS1, PRRC2B, PRRT1B, PRXL2A, PSG1, PSG11, PSG2, PSG3, PSG4, PSG5, PSG6, PSG8, PSG9, PSMA3, PSMA5, PSMA7, PSMB5, PSMB8, PSMB9, PSMD7, PTGER3, PTH1R, PTK2B, PTPRE, PTPRF, PTTG1, PWP1, PXDC1, PYCR2, PYGL, PYURF, QSOX1, RAB25, RAB5B, RAB9A, RACGAP1, RAI14, RAP1B, RAP1GAP, RASA1, RASGRF2, RASGRP2, RASSF6, RBBP4, RBM17, RBM24, RBM43, RBMS2, RCC1, RCN2, RDX, RESF1, RHEB, RHPN2, RICTOR, RIPOR2, RNF11, RNF157, ROBO1, ROPN1B, RPA2, RPAIN, RPIA, RPUSD3, RRAS, RSL24D1, RTKN, RXYLT1, S100A13, S100A14, S100A16, S1PR2, SACK1G, SALL4, SAMD9, SAR1B, SCO1, SCUBE1, SDC1, SDC3, SDHB, SEC24D, SELENBP1, SELENOS, SEMA7A, SEPHS2, SEPTIN3, SERP1, SERPINB6, SERPINB7, SERPING1, SFXN3, SGCB, SGCE, SGK1, SGPL1, SH3BGRL, SH3PXD2B, SH3TC2, SHANK2, SHISA5, SHROOM4, SIAH1, SIN3B, SKA3, SKP2, SLBP, SLC12A3, SLC13A3, SLC13A4, SLC15A3, SLC16A3, SLC16A4, SLC18B1, SLC19A1, SLC19A3, SLC22A11, SLC25A13, SLC25A15, SLC25A3, SLC25A5, SLC27A1, SLC28A2, SLC28A3, SLC29A1, SLC2A10, SLC2A12, SLC34A2, SLC38A3, SLC38A4, SLC39A1, SLC39A8, SLC41A2, SLC43A2, SLC49A4, SLC6A2, SLC7A4, SLC7A7, SLC7A9, SMAD5, SMARCA2, SMC3, SMPDL3A, SNRNP25, SNRPB, SNRPB2, SNRPC, SNRPD1, SNRPD3, SNRPE, SNX22, SOAT1, SORD, SORT1, SOX4, SP100, SPARC, SPATA13, SPATA20, SPCS3, SPIN2B, SPIN3, SPIRE2, SPON2, SPSB4, SRPRA, SRSF10, SSBP1, ST3GAL2, STAT6, STK26, STK40, STMN1, STON2, STX5, STXBP6, SUCLG2, SUMO3, SUN3, SURF4, SYNGR1, SYT16, SYT17, SYT8, TACC1, TACR3, TAF9B, TAMM41, TANC2, TAP1, TAP2, TARS2, TBC1D20, TBCA, TBCE, TBL1XR1, TBL2, TBX20, TBX3, TCAF2, TCEA3, TCEAL1, TCEAL7, TCEAL9, TCIRG1, TCP1, TDP1, TEAD4, TENM3, TENT5A, TFCP2L1, TFPI, TGFB2, TGOLN2, THEM4, TIFA, TIMCC, TIMM13, TIMM23, TIMP1, TIMP2, TLCD4, TM2D2, TMEM123, TMEM40, TMEM45A, TNFAIP2, TNFRSF1B, TNFSF10, TNKS2, TNNI2, TOE1, TOMM22, TPM1, TPM3, TRAM2, TREML2, TRIM28, TRIM34, TRIM38, TRIML2, TRIP6, TROAP, TRPV2, TSC22D3, TSPAN15, TTC27, TTYH3, TUBB4A, TUBB6, TUBG1, TUBGCP3, TXN, TYMP, TYRO3, UBAP1, UBE2C, UBE2E2, UBE2I, UBE2L6, UBE2QL1, UBQLN2, UBXN10, UCP2, UGCG, UQCRFS1, URB2, UROS, USB1, USP18, USP39, VCL, VDAC3, VGLL1, VGLL3, VMA21, VSIR, WARS1, WBP2, WDR12, WIPF1, WLS, WTAP, XPR1, XYLT1, ZBED6, ZBTB33, ZC3H11A, ZFYVE21, ZG16B, ZNF286A, ZNF292, ZNF451, ZNF462, ZNF845
Column: 41592_2024_2493_MOESM18_ESM.xls-extended_1d_TE-Gene

Paper: PMC11725501 (part 3 of 4)
